Gene lists read by software from the paper's tables and supplementary files (Rummagene). Names were converted to human gene symbols, whatever the organism studied; row order is not kept.

Genes (683): ABCG8 ADAM17 ADAM8 ADAMTS13 ADAMTS3 ADAMTS4 ADAMTS5 ADAMTS7 ADGRL2 ADIPOQ ADIPOR1 ADIPOR2 ADRB2 ADRB3 AGT AGTR1 AGTR2 AHSG AKR1B10 AKT1 ALB ALDH2 ALOX15 ALOX5 ALOX5AP ANGPT1 ANGPT2 ANGPTL4 ANGPTL8 ANXA1 ANXA5 AOC3 APLN APLNR APOA1 APOA2 APOA4 APOA5 APOB APOBR APOC1 APOC2 APOC3 APOE APOH APOL1 AR AURKA AVP B2M BCL2 BDKRB1 BDNF BGLAP BMP2 BMP4 BRCA1 C1QTNF9 C3 C4A C5 CACNA2D1 CALCA CAMP CANX CAP1 CASP3 CASR CAT CCL11 CCL2 CCL22 CCL28 CCL5 CCNB2 CCR2 CCR5 CCR6 CD14 CD160 CD163 CD28 CD34 CD36 CD4 CD40 CD40LG CD44 CD59 CD68 CD69 CD70 CD86 CDC42 CDH1 CDH13 CDH4 CDH5 CDH7 CDK5 CDK5RAP3 CDK9 CDKN1B CDKN1C CDKN2A CDKN2B CDKN3 CENPU CETP CFH CHGA CHI3L1 CHIT1 CLEC6A CLTCL1 CNR1 CNTN1 COL5A1 COMP COMT CP CPB2 CPE CPT1A CRP CSF1 CSGALNACT2 CST3 CTNNA3 CTNNB1 CTSB CTSC CTSD CTSK CTSL CTSS CX3CL1 CX3CR1 CXCL1 CXCL12 CXCL13 CXCL16 CXCL5 CXCL8 CXCR2 CXCR3 CXCR4 CXCR5 CXCR6 CYBA CYBB CYP11B2 CYP19A1 CYP27A1 CYP2C19 CYP2C9 CYP7B1 CYSLTR1 DAB2IP DCN DDAH1 DHCR7 DHX38 DKK1 DKK3 DLL4 DNMT1 DOCK4 DOCK7 DPP4 EBI3 EDN1 EDN3 EDNRA EDNRB EGF ELANE ELAVL1 ELN ENG ENO1 EPHA2 EPHX2 ERCC1 EREG ERN1 ESR1 ESR2 EZH2 F11R F2 F2R F3 F5 F7 F8 FABP4 FABP5 FADS1 FADS2 FADS3 FASLG FCGR2A FCGR3A FGF21 FGF23 FLT1 FMO3 FN1 FNDC5 FOLR2 FOXF1 FOXO1 FOXO3 FOXP3 FPR1 FPR2 G6PC2 GAS6 GATA2 GC GCG GCLC GDF15 GDF2 GGT1 GHRL GHSR GJA1 GLO1 GLS2 GNB3 GNMT GP6 GPER1 GPR55 GPT GREM1 GRK6 GRM8 GRN GSTA4 GSTM1 GSTO1 GSTP1 GTF2E2 H6PD HABP2 HAMP HAS2 HAVCR2 HBEGF HCAR2 HDAC5 HDAC9 HFE HGF HGFAC HIF1A HLA-DRB1 HMGB1 HMGCR HMOX1 HNF1A HNRNPC HOMER1 HOMER2 HOXA1 HP HPR HPSE HSPA4 HSPA5 HSPB1 HSPD1 HSPG2 ICAM1 ICOS IDO1 IFNG IGF1 IGF1R IGF2 IGFALS IGFBP1 IGFBP3 IGFBP5 IKBKB IKBKE IL10 IL12A IL15 IL17A IL18 IL1A IL1B IL1RN IL22 IL23A IL23R IL27 IL2RA IL32 IL33 IL37 IL5 IL6 IL6R IL6ST IL7R IL9 ILK INS IRS1 IRS2 ITGA2 ITGA2B ITGA4 ITGAV ITGB1 ITGB2 ITGB3 ITGB5 ITLN1 JAG1 JAK1 JAK2 JAM3 JUN KCNJ5 KCNMB1 KCNN4 KDR KISS1 KISS1R KIT KITLG KL KLF2 KLF4 KLKB1 KLRK1 LCAT LCN2 LDB2 LDLR LEP LEPR LGALS1 LGALS3 LGALS3BP LGMN LIN28B LIPA LIPC LIPG LMNA LOC102724197 LPA LPL LRP1 LRP6 LTA LTA4H LTB4R LTBR LTC4S LUM LYN MAN2B1 MAPK1 MAPK3 MAPK7 MARK4 MBL2 MCAM MCF2L MDK MEF2C MERTK MFGE8 MGMT MGP MIA3 MIF MMP1 MMP10 MMP12 MMP14 MMP2 MMP3 MMP7 MMP8 MMP9 MNDA MPO MSR1 MSTN MT-CYB MTHFR MTNR1B MTOR MTTP MTUS1 MYLIP MYLK MYO5A NAMPT NAT2 NAXE NCF1 NCOA2 NEU1 NF2 NFAT5 NFATC2 NFE2L2 NFKB1 NGF NLRP3 NOD2 NOS2 NOS3 NOTCH1 NOTCH2 NOTCH3 NOX1 NOX4 NOX5 NPC1 NPC1L1 NPPA NPPB NPY NR1D1 NR1H3 NR1I2 NR3C1 NR3C2 NR4A1 NR4A2 NRG1 NRG4 NRP1 NTM NTN1 NUMB NUP98 OGN OLR1 ORAI1 ORMDL3 OSBPL1A OSM P2RX7 P2RY12 P2RY2 PAFAH1B3 PAK1 PAPPA PARK7 PCMT1 PCOLCE2 PCSK9 PDE1A PDGFC PDGFD PDGFRB PECAM1 PEPD PF4 PGF PGLYRP1 PHACTR1 PIGR PIK3CB PLA2G10 PLA2G2A PLA2G3 PLA2G6 PLA2G7 PLAT PLAU PLAUR PLCG1 PLG PLIN2 PLPP3 PLTP PNPLA3 PON1 PON3 PPARA PPARD PPARG PPARGC1A PPBP PPIA PPP1R12A PRDX1 PRKAA1 PRKCE PRKCZ PROC PROCR PROM1 PROS1 PROZ PSMA6 PSMD6 PTEN PTGDS PTGES PTGIS PTGS2 PTH PTPN22 PTPN6 PTPRC PTX3 QSOX1 RARB RARRES2 RBP4 RELA RELN RETN RHBDF2 RHO RHOA RIPK2 RNASE3 RNF111 RNF213 ROCK1 ROCK2 RORA RSAD2 RTN4 RUNX3 S100A12 S100A8 S100A9 SAA1 SAA2 SAMD9 SCARB1 SCARB2 SCD SELE SELENOP SELENOS SELL SELP SELPLG SEMA3E SEMA7A SERPINA1 SERPINA12 SERPIND1 SERPINE1 SERPINF1 SESN2 SGMS2 SH2B3 SHB SHBG SIRT1 SIRT6 SLC25A1 SLC5A7 SLC6A4 SLC9A1 SMAD1 SMAD5 SMAD7 SNAI1 SOAT1 SOCS1 SOCS3 SOD1 SOD2 SORBS3 SORT1 SOST SOX18 SOX4 SOX6 SPP1 SPRY1 SRC SREBF1 SREBF2 STAT1 STAT3 STC2 STK11 SUCNR1 SYK TAT TBX21 TBXAS1 TERF2IP TERT TET2 TFEB TFPI TFPI2 TGFB1 TGFB1I1 TGFBI TGM2 THBD THBS2 THOC5 TIMP1 TIMP3 TLN1 TLN2 TLR1 TLR2 TLR4 TLR6 TLR7 TMCO1 TNC TNF TNFAIP3 TNFAIP6 TNFRSF11B TNFRSF12A TNFRSF14 TNFRSF1A TNFRSF25 TNFRSF9 TNFSF10 TNFSF11 TNFSF12 TNFSF13B TNFSF15 TNFSF4 TNKS TP53 TPD52 TPM2 TPSAB1 TRAF2 TREM1 TRIB3 TSHB TUBB4A TXN TXNIP TXNRD1 TXNRD2 TYRO3 UBE2I UCN UCP1 UCP2 UNC5B USF1 USP24 UTS2 UTS2B UTS2R VCAM1 VCL VDR VEGFA VEGFC VIM VKORC1 VLDLR VWF WDFY4 WNT5A XBP1 XDH YWHAZ ZFHX3 ZMPSTE24 ZPR1
Column: 12920_2022_1195_MOESM2_ESM.xlsx-High_confidence_score-Unnamed_2
Caption: STRING revealed that 96 genes were not found in the database. Thus, networks with 89**2**  Additional file 2. Protein protein interaction at different confidence score

Genes (813): AAK1 ABCA1 ABCB1 ABCD1 ABCG1 ABCG5 ABCG8 ABI2 ABO ACE ACE2 ACKR3 ACP5 ACSL1 ACTA2 ADAM10 ADAM15 ADAM17 ADAM33 ADAM8 ADAM9 ADAMTS1 ADAMTS13 ADAMTS3 ADAMTS4 ADAMTS5 ADAMTS7 ADGRL2 ADIPOQ ADIPOR1 ADIPOR2 ADM ADRB2 ADRB3 ADTRP AFF3 AGER AGT AGTR1 AGTR2 AGXT2 AHR AHRR AHSG AKR1B1 AKR1B10 AKT1 ALB ALDH2 ALMS1 ALOX12 ALOX15 ALOX5 ALOX5AP AMH ANGPT1 ANGPT2 ANGPTL2 ANGPTL3 ANGPTL4 ANGPTL8 ANKRD6 ANXA1 ANXA5 AOC3 AP1B1 APCS APH1B APLN APLNR APOA1 APOA2 APOA4 APOA5 APOB APOBR APOC1 APOC2 APOC3 APOE APOH APOL1 AQP1 AQP9 AR ARG2 ARID5B ARSB ATP6V1C2 AURKA AVP B2M BCL2 BCO1 BDKRB1 BDNF BGLAP BGN BMP2 BMP4 BNC2 BRAP BRCA1 BRINP3 BSG C1QC C1QTNF1 C1QTNF12 C1QTNF3 C1QTNF9 C3 C4A C5 CA12 CA2 CACNA1C CACNA2D1 CADPS CALCA CAMP CANX CAP1 CAPG CAPN10 CARHSP1 CASP3 CASR CAT CCL11 CCL17 CCL2 CCL22 CCL23 CCL28 CCL5 CCNB2 CCR2 CCR5 CCR6 CD14 CD160 CD163 CD248 CD28 CD34 CD36 CD4 CD40 CD40LG CD44 CD59 CD68 CD69 CD70 CD86 CDC42 CDH1 CDH13 CDH4 CDH5 CDH7 CDK5 CDK5RAP3 CDK9 CDKN1B CDKN1C CDKN2A CDKN2B CDKN3 CEL CELA2A CELSR1 CELSR2 CENPU CERS5 CETP CFH CHGA CHI3L1 CHIT1 CLEC4E CLEC6A CLEC7A CLTCL1 CMKLR1 CNR1 CNTN1 COL18A1 COL5A1 COMMD10 COMP COMT CORIN CP CPB2 CPE CPS1 CPT1A CREB3 CRP CRY1 CSF1 CSGALNACT2 CSRP1 CST3 CTNNA3 CTNNB1 CTSB CTSC CTSD CTSK CTSL CTSS CX3CL1 CX3CR1 CXCL1 CXCL12 CXCL13 CXCL16 CXCL5 CXCL8 CXCR2 CXCR3 CXCR4 CXCR5 CXCR6 CYBA CYBB CYP11B2 CYP19A1 CYP26B1 CYP27A1 CYP27C1 CYP2C19 CYP2C9 CYP4V2 CYP7B1 CYSLTR1 DAB2IP DAP DCN DDAH1 DDAH2 DGKH DHCR7 DHX15 DHX38 DICER1 DKK1 DKK3 DLGAP1 DLL4 DNAH5 DNMT1 DOCK4 DOCK7 DPP4 EBI3 ECE1 EDN1 EDN3 EDNRA EDNRB EEF2K EFEMP1 EGF ELANE ELAVL1 ELN ELOVL2 ENG ENO1 EPHA2 EPHX2 ERCC1 EREG ERN1 ESAM ESM1 ESR1 ESR2 ETS2 EYS EZH2 F11R F12 F2 F2R F3 F5 F7 F8 FABP2 FABP3 FABP4 FABP5 FADS1 FADS2 FADS3 FASLG FBLIM1 FBXO3 FCAMR FCGR2A FCGR3A FGF21 FGF23 FLT1 FMO3 FN1 FNDC5 FOLR2 FOXA3 FOXF1 FOXO1 FOXO3 FOXP3 FPR1 FPR2 G6PC2 GALNT2 GAS6 GATA2 GC GCG GCKR GCLC GDF15 GDF2 GGT1 GHRL GHSR GJA1 GJA4 GLO1 GLS2 GNB3 GNMT GP6 GPER1 GPR26 GPR55 GPT GREM1 GRK6 GRM8 GRN GSC2 GSTA4 GSTM1 GSTO1 GSTP1 H6PD HABP2 HAMP HAS2 HAVCR2 HBA1 HBEGF HCAR2 HDAC5 HDAC9 HERC6 HFE HGF HGFAC HIF1A HLA-DRB1 HMGB1 HMGCR HMOX1 HNF1A HNRNPC HOMER1 HOMER2 HOXA1 HOXA5 HP HPR HPSE HSPA12B HSPA4 HSPA5 HSPB1 HSPD1 HSPG2 ICAM1 ICOS IDO1 IFNG IGF1 IGF1R IGF2 IGFALS IGFBP1 IGFBP3 IGFBP5 IKBKB IKBKE IL10 IL12A IL15 IL17A IL18 IL1A IL1B IL1RN IL20 IL22 IL23A IL23R IL27 IL2RA IL32 IL33 IL37 IL5 IL6 IL6R IL6ST IL7R IL9 ILK INS IRGM IRS1 IRS2 ITGA2 ITGA2B ITGA4 ITGAV ITGB1 ITGB2 ITGB3 ITGB5 ITLN1 JAG1 JAK1 JAK2 JAM3 JCAD JUN KCNMB1 KCNN4 KDR KERA KIF13B KISS1 KISS1R KIT KITLG KL KLF2 KLF4 KLKB1 KLRK1 LCAT LCN2 LDLR LECT2 LEP LEPR LGALS1 LGALS2 LGALS3 LGALS3BP LGMN LIAS LIN28B LIPA LIPC LIPG LMNA LOC102724197 LPA LPL LRP1 LRP6 LRRC18 LTA LTA4H LTB4R LTBR LTC4S LUM LYN MAN2B1 MAPK1 MAPK3 MAPK7 MARCO MARK4 MAST4 MAZ MBL2 MCAM MCF2L MDK MEF2C MERTK METRNL MFGE8 MGMT MGP MIA3 MIF MLKL MMP1 MMP10 MMP12 MMP14 MMP2 MMP3 MMP7 MMP8 MMP9 MNDA MPO MSR1 MSTN MT-CYB MTHFD2 MTHFR MTNR1B MTOR MTTP MTUS1 MYLIP MYLK MYO1E MYO5A MYO7B NAMPT NAT2 NAXE NCEH1 NCF1 NCOA2 NEU1 NEXN NF2 NFAT5 NFATC2 NFE2L2 NFKB1 NGB NGF NINJ2 NLRP3 NOD2 NOS1AP NOS2 NOS3 NOTCH1 NOTCH2 NOTCH3 NOX1 NOX4 NOX5 NPC1 NPC1L1 NPPA NPPB NPY NR1D1 NR1H3 NR1I2 NR3C1 NR3C2 NR4A1 NR4A2 NR4A3 NRG1 NRG4 NRP1 NTN1 NUMB NUP98 OGN OLR1 ORMDL3 OSBP2 OSBPL8 OSM P2RX7 P2RY12 P2RY2 PAFAH1B2 PAFAH1B3 PAK1 PALLD PAPPA PARK7 PCMT1 PCOLCE2 PCSK9 PDE1A PDE4D PDGFC PDGFD PDGFRB PDPN PECAM1 PEPD PF4 PFN3 PGF PGLYRP1 PHACTR1 PIGR PIK3CB PLA2G10 PLA2G2A PLA2G3 PLA2G6 PLA2G7 PLAT PLAU PLAUR PLCG1 PLEKHO1 PLG PLIN2 PLPP3 PLTP PNPLA3 PON1 PON2 PPARA PPARD PPARG PPARGC1A PPBP PPIA PPP1R12A PPP1R3B PRDX1 PRKAA1 PRKCE PRKCZ PROC PROCR PROM1 PROS1 PROZ PSMA6 PSMD6 PTEN PTGDS PTGES PTGIS PTGS2 PTH PTPN22 PTPN6 PTPRC PTX3 QSOX1 RARB RARRES2 RBP4 RELA RELN RETN RETNLB RGS5 RHO RHOA RIPK2 RNASE3 RNF111 RNF213 ROCK1 ROCK2 RORA RSAD2 RTN3 RTN4 RUNX3 S100A12 S100A8 S100A9 SAA1 SAA2 SAMD9 SCARB1 SCARB2 SCD SELE SELENOP SELENOS SELL SELP SELPLG SEMA3E SEMA7A SERPINA1 SERPIND1 SERPINE1 SERPINF1 SESN2 SFTPD SGMS2 SH2B3 SHB SIRT1 SIRT6 SLC12A1 SLC25A1 SLC44A3 SLC5A7 SLC6A4 SLC9A1 SMAD1 SMAD5 SMAD7 SNAI1 SOAT1 SOCS1 SOCS3 SOD1 SOD2 SORBS3 SORCS1 SORT1 SOST SOX18 SOX4 SOX6 SPP1 SPPL2A SPPL2B SPRY1 SRC SREBF1 SREBF2 STAT1 STAT3 STC2 STK11 SUCNR1 SVEP1 SYK TBX21 TBXAS1 TERF2IP TERT TET2 TFEB TFPI TFPI2 TGFB1 TGFB1I1 TGFBI TGM2 THBD THBS2 THOC5 TIMP1 TIMP3 TLN1 TLN2 TLR1 TLR2 TLR4 TLR6 TLR7 TM4SF5 TMCO1 TNF TNFAIP3 TNFAIP6 TNFRSF11B TNFRSF12A TNFRSF14 TNFRSF1A TNFRSF25 TNFRSF9 TNFSF10 TNFSF11 TNFSF12 TNFSF13B TNFSF15 TNFSF4 TNNT2 TOR2A TOX TP53 TPM2 TRAF2 TREM1 TRIB3 TSHB TSPAN2 TXN TXNIP TXNRD1 TXNRD2 UBE2I UCN UCP1 UNC5B USF1 UTS2 UTS2B VCAM1 VCL VDR VEGFA VEGFC VIM VWF ZC3HC1
Column: 12920_2022_1195_MOESM2_ESM.xlsx-Medium_confidence_score-Table_2c_Protein_protein_interactions_at_Medium_Confidence_Score
Caption: STRING revealed that 96 genes were not found in the database. Thus, networks with 89**2**  Additional file 2. Protein protein interaction at different confidence score

Genes (825): ABCG1 ABCG5 ABCG8 ACSL1 ADAM17 ADAM8 ADAM9 ADAMTS1 ADAMTS13 ADAMTS3 ADAMTS4 ADAMTS5 ADAMTS7 ADGRL2 ADIPOQ ADIPOR1 ADIPOR2 ADM ADRB2 ADRB3 ADTRP AGER AGT AGTR1 AGTR2 AGXT2 AHSG AKR1B1 AKR1B10 AKT1 ALB ALDH2 ALOX12 ALOX15 ALOX5 ALOX5AP ANGPT1 ANGPT2 ANGPTL2 ANGPTL3 ANGPTL4 ANGPTL8 ANXA1 ANXA5 AOC3 AP1B1 APCS APH1B APLN APLNR APOA1 APOA2 APOA4 APOA5 APOB APOBR APOC1 APOC2 APOC3 APOE APOH APOL1 AQP1 AQP9 AR ARG2 AURKA AVP B2M BCL2 BCO1 BDKRB1 BDNF BGLAP BGN BMP2 BMP4 BRCA1 BSG C1QC C1QTNF12 C1QTNF9 C3 C4A C5 CA12 CA2 CACNA1C CACNA2D1 CALCA CAMP CANX CAP1 CAPG CAPN10 CARHSP1 CASP3 CASR CAT CCL11 CCL2 CCL22 CCL23 CCL28 CCL5 CCNB2 CCR2 CCR5 CCR6 CD14 CD160 CD163 CD248 CD28 CD34 CD36 CD4 CD40 CD40LG CD44 CD59 CD68 CD69 CD70 CD86 CDC42 CDH1 CDH13 CDH4 CDH5 CDH7 CDK5 CDK5RAP3 CDK9 CDKN1B CDKN1C CDKN2A CDKN2B CDKN3 CEL CELA2A CELSR1 CELSR2 CENPU CETP CFH CHGA CHI3L1 CHIT1 CLEC4E CLEC6A CLEC7A CLTCL1 CMKLR1 CNR1 CNTN1 COL18A1 COL5A1 COMP COMT CORIN CP CPB2 CPE CPS1 CPT1A CREB3 CRP CSF1 CSGALNACT2 CSRP1 CST3 CTNNA3 CTNNB1 CTSB CTSC CTSD CTSK CTSL CTSS CX3CL1 CX3CR1 CXCL1 CXCL12 CXCL13 CXCL16 CXCL5 CXCL8 CXCR2 CXCR3 CXCR4 CXCR5 CXCR6 CYBA CYBB CYP11B2 CYP19A1 CYP26B1 CYP27A1 CYP2C19 CYP2C9 CYP7B1 CYSLTR1 DAB2IP DAP DCN DDAH1 DDAH2 DGKH DHCR7 DHX15 DHX38 DICER1 DKK1 DKK3 DLGAP1 DLL4 DNMT1 DOCK4 DOCK7 DPP4 EBI3 ECE1 EDN1 EDN3 EDNRA EDNRB EEF2K EFEMP1 EGF ELANE ELAVL1 ELN ELOVL2 ENG ENO1 EPHA2 EPHX2 ERCC1 EREG ERN1 ESAM ESM1 ESR1 ESR2 ETS2 EZH2 F11R F12 F2 F2R F3 F5 F7 F8 FABP2 FABP3 FABP4 FABP5 FADS1 FADS2 FADS3 FASLG FBXO3 FCGR2A FCGR3A FGF21 FGF23 FLT1 FMO3 FN1 FNDC5 FOLR2 FOXA3 FOXF1 FOXO1 FOXO3 FOXP3 FPR1 FPR2 G6PC2 GALNT2 GAS6 GATA2 GC GCG GCKR GCLC GDF15 GDF2 GGT1 GHRL GHSR GJA1 GJA4 GLO1 GLS2 GNB3 GNMT GP6 GPER1 GPR55 GPT GREM1 GRK6 GRM8 GRN GSC2 GSTA4 GSTM1 GSTO1 GSTP1 GTF2E2 H6PD HABP2 HACD4 HAMP HAS2 HAVCR2 HBA1 HBEGF HCAR2 HDAC5 HDAC9 HFE HGF HGFAC HIF1A HLA-DRB1 HMGB1 HMGCR HMOX1 HNF1A HNRNPC HOMER1 HOMER2 HOXA1 HOXA5 HP HPR HPSE HSPA12B HSPA4 HSPA5 HSPB1 HSPD1 HSPG2 ICAM1 ICOS IDO1 IFNG IGF1 IGF1R IGF2 IGFALS IGFBP1 IGFBP3 IGFBP5 IKBKB IKBKE IL10 IL12A IL15 IL17A IL18 IL1A IL1B IL1RN IL22 IL23A IL23R IL27 IL2RA IL32 IL33 IL37 IL5 IL6 IL6R IL6ST IL7R IL9 ILK INS IRGM IRS1 IRS2 ISM1 ITGA2 ITGA2B ITGA4 ITGAV ITGB1 ITGB2 ITGB3 ITGB5 ITLN1 JAG1 JAK1 JAK2 JAM3 JCAD JUN KCNJ5 KCNMB1 KCNN4 KDR KERA KIF13B KISS1 KISS1R KIT KITLG KL KLF2 KLF3 KLF4 KLKB1 KLRK1 LCAT LCN2 LDB2 LDLR LECT2 LEP LEPR LGALS1 LGALS2 LGALS3 LGALS3BP LGMN LIAS LIN28B LIPA LIPC LIPG LMNA LOC102724197 LPA LPL LRP1 LRP6 LRRC18 LRRIQ3 LTA LTA4H LTB4R LTBR LTC4S LUM LYN MAN2B1 MAPK1 MAPK3 MAPK7 MARCO MARK4 MAST4 MAZ MBL2 MCAM MCF2L MDK MEF2C MERTK METRNL MFGE8 MGMT MGP MIA3 MIF MLKL MMP1 MMP10 MMP12 MMP14 MMP2 MMP3 MMP7 MMP8 MMP9 MNDA MPO MSR1 MSTN MT-CYB MTHFD2 MTHFR MTNR1B MTOR MTTP MTUS1 MYLIP MYLK MYO1E MYO5A MYO7B NAMPT NAT2 NAT8 NAXE NCEH1 NCF1 NCOA2 NEU1 NEXN NF2 NFAT5 NFATC2 NFE2L2 NFKB1 NGB NGF NINJ2 NLRP3 NOD2 NOS1AP NOS2 NOS3 NOTCH1 NOTCH2 NOTCH3 NOX1 NOX4 NOX5 NPC1 NPC1L1 NPPA NPPB NPY NR1D1 NR1H3 NR1I2 NR3C1 NR3C2 NR4A1 NR4A2 NR4A3 NRG1 NRG4 NRP1 NTM NTN1 NUGGC NUMB NUP98 OGN OLR1 ORAI1 ORMDL3 OSBP2 OSBPL1A OSBPL8 OSM P2RX7 P2RY12 P2RY2 PAFAH1B3 PAK1 PALLD PAPPA PARK7 PCMT1 PCOLCE2 PCSK9 PDE1A PDE4D PDGFC PDGFD PDGFRB PDPN PECAM1 PEPD PF4 PFN3 PGF PGLYRP1 PHACTR1 PIGR PIK3CB PLA2G10 PLA2G2A PLA2G3 PLA2G6 PLA2G7 PLAT PLAU PLAUR PLCG1 PLEKHO1 PLG PLIN2 PLPP3 PLTP PNPLA3 PON1 PON2 PON3 PPARA PPARD PPARG PPARGC1A PPBP PPIA PPM1K PPP1R12A PPP1R3B PRDX1 PRKAA1 PRKCE PRKCZ PROC PROCR PROM1 PROS1 PROZ PRTFDC1 PSMA6 PSMD6 PTEN PTGDS PTGES PTGIS PTGS2 PTH PTPN22 PTPN6 PTPRC PTX3 PXDN QSOX1 RARB RARRES2 RBP4 RELA RELN RETN RETNLB RFPL1 RGS5 RHBDF2 RHO RHOA RIPK2 RNASE3 RNF111 RNF213 ROCK1 ROCK2 RORA RREB1 RSAD2 RTN3 RTN4 RUNX3 RYR3 S100A12 S100A8 S100A9 SAA1 SAA2 SAMD9 SCARB1 SCARB2 SCD SELE SELENOP SELENOS SELL SELP SELPLG SEMA3E SEMA7A SERPINA1 SERPINA12 SERPIND1 SERPINE1 SERPINF1 SESN2 SFTPD SGMS2 SH2B3 SHB SHBG SIRT1 SIRT6 SLAMF7 SLC12A1 SLC1A4 SLC25A1 SLC5A7 SLC6A4 SLC9A1 SLCO5A1 SMAD1 SMAD5 SMAD7 SNAI1 SOAT1 SOCS1 SOCS3 SOD1 SOD2 SORBS3 SORCS1 SORT1 SOST SOX18 SOX4 SOX6 SPP1 SPPL2A SPPL2B SPRY1 SPRYD4 SRC SREBF1 SREBF2 ST6GAL1 ST8SIA1 STAT1 STAT3 STC2 STK11 SUCNR1 SVEP1 SYK TAT TBX21 TBXAS1 TERF2IP TERT TET2 TFEB TFPI TFPI2 TGFB1 TGFB1I1 TGFBI TGM2 THBD THBS2 THOC5 TIMP1 TIMP3 TLN1 TLN2 TLR1 TLR2 TLR4 TLR6 TLR7 TM4SF5 TMCO1 TMEM258 TNC TNF TNFAIP3 TNFAIP6 TNFRSF11B TNFRSF12A TNFRSF14 TNFRSF1A TNFRSF25 TNFRSF9 TNFSF10 TNFSF11 TNFSF12 TNFSF13B TNFSF15 TNFSF4 TNKS TNNT2 TOX TP53 TPD52 TPM2 TPSAB1 TRAF2 TRAM1 TREM1 TRHDE TRIB3 TSHB TSPAN2 TSPO TUBB4A TUSC1 TXN TXNIP TXNL4B TXNRD1 TXNRD2 TYRO3 UBE2I UCN UCP1 UCP2 UNC5B USF1 USP24 UTP20 UTS2 UTS2B UTS2R VCAM1 VCL VDR VEGFA VEGFC VIM VKORC1 VLDLR VWF WDFY4 WNT5A XBP1 XDH YWHAZ ZC3H10 ZC3HC1 ZFHX3 ZMPSTE24 ZNF202 ZPR1
Column: 12920_2022_1195_MOESM2_ESM.xlsx-Medium_confidence_score-Unnamed_2
Caption: STRING revealed that 96 genes were not found in the database. Thus, networks with 89**2**  Additional file 2. Protein protein interaction at different confidence score

Paper: PMC8893053 (part 2 of 2)
